Paper: PMC4277925
Gene lists read by software from the paper's tables and supplementary files (Rummagene). Names were converted to human gene symbols, whatever the organism studied; row order is not kept.

Column: v1.xml-Table_1-Gene_affected
Genes (21): ABCA4, AIPL1, BBS1, BBS10, CACNA1F, CEP290, CHM, CLN3, CRX, GUCY2D, IQCB1, MTR, NMNAT1, NYX, OPN1LW, PPT1, RDH12, RHOD, RPE65, RS1, TRPM1
